Gene lists read by software from the paper's tables and supplementary files (Rummagene). Names were converted to human gene symbols, whatever the organism studied; row order is not kept.

Genes (2276): CLMN, MYO1C, AK2, FRMD4B, MR1, HELZ, CDK8, CASP8AP2, RDH16, DMAC2L, GAPVD1, CBX1, GEMIN5, LTBP1, ATP9A, ASB4, KLHL32, BCAT1, SCN1A, VPS13A, BFAR, COQ7, MARK1, SMN1, CRK, TRNT1, SOX4, BCR, CDK14, EXD2, BCL7A, GIPC3, TUBB1, RAB3D, FAM9B, PTER, MPC2, ZNF451, NIBAN2, TUBA3C, USP51, STYXL2, IRS1, ZNF133, CEP164, CEP350, SERINC2, DOCK10, GOLGA8N, CYP1A1, UNC13C, RGMA, ATOH1, ZNF141, CR2, DPH1, PGPEP1, LARS1, BCL6, HIP1, MMP24, SOS1, ITIH2, UQCC4, VAMP1, FFAR2, TNIP1, RNF148, TMEM130, SEC24D, LEMD3, C4orf54, MEAF6, ATF2, TFDP2, TMEM41A, ZNF30, EPB41, PLA2G12A, RAB9B, ATP11A, CCNYL1, SCIN, C18orf63, SLC38A11, UNC5C, SNX18, CREG2, PCBP4, TCEA2, PRUNE2, ADAMTS9, SCAPER, ALG14, CSNK1D, SMOC2, MAPK6, TBC1D8, PRP4K, HRK, STEAP2, SPHK2, CDC7, ASH2L, TBC1D5, CDC14A, CTLA4, OR8B3, MS4A2, PHLPP1, ZNF713, FAM184B, SLCO1C1, KIF27, RTN4, SMAGP, STEAP4, DCDC1, PLD5, TECTB, FANCC, TXNDC15, GTF2A1, LRRN1, SERTM2, TMEM18, UTP23, RPAP2, MYCBP2, USF3, MICU1, GJC1, TCP11L1, DRAM2, AFG1L, TBL1X, CSPP1, RAD18, KCNJ2, OSMR, RGP1, FRMD7, NPC1, ENTPD4, CD276, EPHA8, PPM1D, CPA3, MAGEA11, TRIP12, NEK6, USP8, KBTBD7, METAP1, SRGAP1, NAGPA, CARF, CCDC126, CASS4, MMP19, AMZ1, FKBP5, FERRY3, ADAD1, MTERF3, HTR3B, SLC49A4, KMT2A, A1CF, GRIN2A, NOS2, DDX19B, MOB1B, ATP13A1, GDPD5, DENND11, UBXN2B, HINFP, BIRC6, SEC11A, NME7, ITGAV, RNF150, ASB5, DDX39B, CLIP1, RNF167, SLIT2, KBTBD6, RPL14, FKBP14, PTH, PDSS1, E2F6, GOLGA8G, CPNE2, ZNF420, UBE2Q2, YIPF5, EXT1, RNF183, NONO, TEX38, SFT2D3, MYO9A, CDC42, LRRC37A2, FITM2, LUC7L3, FBXO3, ZNF185, DDX3X, PCYT1A, LNP1, FAM120B, MAMDC2, QRICH2, GRM3, LRRC15, TRIM65, TTLL1, PAN2, ENAH, CD84, ABHD14A, GRM1, WFDC10B, DCAF7, ADAT1, CAMK1D, NRIP1, MSRB2, ADAMTS6, SCN4B, ABI1, DPYSL5, ATXN3, ENGASE, PRAMEF13, CHDH, TTN, LPP, FBXW5, TIA1, CFAP46, NIPA2, CDH12, KCNJ14, ABCC4, MAP7D2, SIAH1, CYP1A2, MYORG, ZCCHC24, CORIN, TXK, FAM171B, TRPS1, PSD2, PCGF3, AMMECR1L, OR4L1, BCOR, CHORDC1, BHLHE22, YES1, HMBS, KYAT3, MYO18A, DNAAF5, SLC51B, SMURF1, SAMD12, MEF2A, RNF146, TMEM65, POPDC3, PNMA2, SLMAP, PCDH10, PARD6G, DCHS1, LNPK, CACUL1, NR3C2, TVP23C, USP6, MCM6, ADAM30, PAM, GLT8D2, BTBD7, C3orf70, ATG2A, FRRS1L, AP3D1, BDP1, IL15, ETV5, HPSE, STK32A, CTSB, AGBL2, DOP1A, ELMOD1, ACKR4, CPEB2, CDH11, RBM41, SIPA1L1, SLC52A1, ANOS1, ARFGEF1, GBP5, SPATA18, HBS1L, VPS13B, VPS37B, PJA1, MCPH1, GLMN, NPL, CNGB1, SP3, EMC7, SEMA3D, TNFRSF12A, UNC80, VRK3, CBFB, VPS35, CLASP2, POPDC1, BBX, CIP2A, EPC1, SLC36A1, DNAH11, SUGP2, ADCK1, ASMTL, PDC, IL17RA, TIAM1, CALHM5, API5, IL20, SEC22A, NDUFB4, CEP152, MIER1, FABP2, USP28, KLF9, CASR, TFCP2L1, TRIM9, DPH7, ARL11, GVQW3, KCTD19, SCRN1, ACSL4, GDPGP1, SLC6A7, BCL3, ANKRD50, ABTB3, SFR1, CNKSR2, ARHGEF26, NIBAN3, OR51B6, OR4D1, RAB39B, CNDP1, KANK4, POLR3G, LIMS1, SEPSECS, CREBL2, SLC16A11, MYL12B, ENO1, GSTA5, RBL1, OLFM3, WDSUB1, ARHGEF4, SYNJ2BP, JMJD7, MS4A18, AVPR1B, ELOVL6, ATL2, DISP1, ANKRD29, CLCC1, PPP1R8, PCDH17, FGA, EIF2AK3, ETV4, SMARCD2, HNRNPU, CASTOR1, ODF2L, KCTD2, GABRB3, ZIC1, DOCK5, DNAJC19, ZNF81, HLCS, DGKH, SPTBN2, SLC45A4, TRIM45, POSTN, GSE1, WIF1, TMEM178B, DNAL1, DHX8, H4C8, GOLGA8H, NIPA1, PTPN22, DIO2, TOPAZ1, EHBP1, TBC1D4, NUP133, SLITRK6, ITLN1, EEPD1, SMC1B, ACTRT1, GCC2, KCNA2, USP49, SDR42E1, ZFP91, TPGS2, FRMD6, BOLA3, TRIM71, ARHGEF28, HUWE1, SLC13A1, CSGALNACT1, RNF2, SREBF2, ZNF222, SF3B3, DNAJC4, CPXM2, ZNF524, TRIP11, RRAGA, PLPP5, L1CAM, RORA, FZD9, GPAM, F7, TMEM50A, STK4, NUS1, VWA8, ERVMER34-1, TICAM2, ARHGEF39, IL1R2, TRAF3, KCNK3, TIGD7, SAMTOR, TMPRSS11F, PXYLP1, SECISBP2L, MAPRE2, ZNF595, ZNF738, GLIPR1, XCR1, IFT80, SNX31, TUBB8B, NEXN, CCDC8, PATJ, TRAF5, TGM6, ZHX3, ANKRD10, MCTP2, SCRIB, CEP85, WASF3, RGS17, DENND6A, LIFR, MED12L, KLF12, RGS7, OTP, ST8SIA1, HIVEP3, GTF2IRD2B, ZSCAN26, EBF4, SLC39A10, BAZ1A, PRICKLE1, DTX1, TANC1, OR1C1, PTBP3, HNRNPH1, GOLGA8R, MAPK10, RBMS1, WSB1, ABCE1, SEPTIN11, NIFK, ZBED11, NUP188, CA3, CHRDL2, GPR156, TAOK1, THOC7, BNC2, MYH3, OR2A12, FOXN3, FOXP2, AK9, HMGCR, PTBP2, FAM177A1, TM2D3, ANGPTL1, BRWD3, NEURL4, SELP, BBC3, SLC15A1, CSMD1, DDX6, GOLGA8M, CALML3, ZBTB1, SPOP, OGG1, ANK1, RBM7, SCN2A, CTNNA2, RECQL4, PDS5A, RYR2, OTOA, ANO4, TIGIT, KLK2, SPTA1, EDRF1, MGST1, LRRC37A, MGAT5, PRKAA2, UBE2B, DACT2, PCNX4, SYNE2, ZNF726, TRIP10, CLDN2, CILP, KDM1B, GAS7, NUDT6, MRPL11, ASTN2, ANXA2R, FOXN2, CDK2AP1, MTX1, SPRING1, FMN1, SMPD4, MLC1, TBL1Y, ITPR2, ZP1, ZNF705G, TMEM151B, PRKAG2, UGCG, GCA, FMO4, MFSD8, HNRNPLL, SLITRK5, GRIA3, GRTP1, LAMP2, HOMER1, SLC2A13, NDP, FOXO4, PLCE1, KCNQ3, CEBPA, GPSM2, CIMIP2A, SYK, HS6ST2, ZNF662, IMPACT, CCDC93, CRCP, SAFB, TTC38, NEDD9, TMEM254, GSKIP, EPC2, KCMF1, ANAPC1, DPY19L3, UVSSA, ARL17A, KLHL5, ADAMTS14, MNS1, KIF23, SUGP1, CLTA, RFX3, UTP18, MDN1, GSX1, ZDHHC24, ADGRB3, UBXN7, SERPINA11, MAP3K19, EFNB2, IFT57, ZNF148, APOH, AP3B1, RNF144B, NEURL1B, FAM135B, SUFU, SLC5A3, MYO3A, PDZRN4, OLFML1, MB, SQSTM1, ROS1, PKDREJ, ZNF667, RPGRIP1L, SKIC2, EPG5, LRRC36, XPR1, ADGRG7, SNRK, OR10A3, ADARB1, SMAP2, ITPK1, FN1, FOLH1, WDR37, RBM12, GARIN2, DMRTA1, LRRTM2, TPD52L3, CCDC88A, KCNAB1, ZNF862, CCL14, SLC6A14, ANKH, REEP3, NFATC3, FBRSL1, ANKHD1, RNPS1, TENT5C, ERMARD, MAP2K1, PCNX1, SLC25A23, WDR97, RNF38, GFOD1, RXFP1, ZNF333, PTPN4, NDUFA9, PLEKHA8, FYCO1, ANKRD7, TMEM123, LRRC23, LYZ, MED4, FBXO38, ZNF660, SEMA4D, MTREX, GOLM1, ABHD18, RPP14, DNAH6, REST, SLC34A2, FBXO30, FBXL4, ZNF891, MARCHF3, FST, PELO, ZNF174, TMEM167B, INO80D, PCDH7, PCYOX1L, HEPACAM2, CITED2, TVP23B, ADAR, AKAP11, DDAH1, TDO2, PDHX, SOCS7, STIL, KREMEN1, DENND4A, G3BP1, MALT1, AFTPH, SLK, PCDH9, DGKK, SGCD, TMPRSS9, TRAPPC5, MTG2, BRWD1, GINS1, SP8, SPAG16, FAM204A, OR9K2, RHOBTB2, TRAF3IP3, NEGR1, KRT28, DDI2, CD59, DNAJC27, DNAJB4, TMED7-TICAM2, PPP2R1B, SMN2, MAL2, MLKL, SH3KBP1, HYDIN, FBXO2, TSEN15, TMED8, NPY5R, TYW1B, HEBP2, TRIB1, ZSCAN29, N4BP2L2, CYTH3, FBN3, B3GLCT, DRAXIN, MARCHF10, PHTF1, PTPN14, JAK2, ZFP90, PNPLA8, PADI3, MEMO1, MIB1, DOCK6, ZFR2, ZNF699, FYN, CHEK2, NRXN1, SOD2, SNX2, RAB11FIP1, MARCHF8, PDK2, FAR1, CDC42BPA, MEGF9, ST6GALNAC6, TMEM9B, OR6K6, GOLGA8A, ABCA13, DCX, SPG7, GPR17, COMMD9, SETD7, NFATC2, DNAJC10, CUX1, EEIG1, MKNK1, CPS1, SLC26A5, TMEM132E, SPTLC1, TGM5, TMEM217, CEP44, UCP1, DCHS2, KIF26B, TSHZ2, HECTD1, M6PR, ANKS1B, CRACD, ATP7B, CSRP2, BSN, CSNK2B, NAV3, RBBP5, FAM9A, RNMT, RAB10, ZNF521, GIGYF2, PSMB2, TRDN, RWDD2A, MKS1, TET3, SEC14L1, TMCC3, SLC4A7, PASK, PNPLA3, MGAM, SRGAP2, TRAK1, R3HDM1, DFFB, APBB2, FIGNL2, SPEF2, BLTP1, MAP3K4, SLC20A1, ZNF654, CLEC18B, A2M, CPSF2, NT5C2, SPPL3, NLRP10, CELF5, GUCY1B1, ZNF224, ZNF528, INIP, CDC25C, CFTR, ATG14, GPC6, ITSN1, ST3GAL5, ANKRD31, FRMPD2, EXOG, FAM53B, FAM53C, THSD7B, PRMT6, SPTAN1, BRINP3, MCC, WIZ, MON1B, VAT1, RNF20, ADAMTS10, COX10, BRI3BP, ADD2, OR2T10, TMOD3, PHYH, SGPP2, CNGA3, DYRK3, ST18, DNAH12, DARS2, PRAMEF9, GPD1, HSPA4L, PABPC3, DLGAP2, GSN, TTLL9, B3GALNT1, SUZ12, TSPAN6, WNT10A, CIITA, IQSEC1, CA12, VEZF1, NR1D2, EFCAB8, ABL2, RAD50, DLG1, ZNF705A, ENKUR, FHIP1A, CIRSR, SH3GLB1, FAM168A, KIF20B, PHF14, LCT, SLITRK2, POLR2F, IL18BP, DIS3L2, MTMR4, NDRG3, SMPD3, DSCC1, RUNX1T1, ABHD14B, ZGPAT, ITPRIPL2, ENOSF1, GRAMD1A, SLFN12L, TP53, PCIF1, EHMT1, DNAJC5, LCMT1, NPLOC4, KDM3B, NTN1, CYP27C1, ACRBP, CELSR2, SESTD1, SPATA12, GOLGA3, C1orf226, MAGT1, CNOT2, HEMK1, TRAK2, SYP, ANAPC4, CGNL1, FRY, LYRM1, USP19, SLC39A7, AMOTL1, ITGAE, ENTREP2, AK5, H3C6, PCK2, ZNF766, PEX26, USP37, PLEKHA1, PIN4, C8orf88, CELSR1, CD40LG, GLDC, NSMAF, BMS1, SKAP1, TMEM150B, DSG1, USP10, MRE11, KLRK1, WDR3, ITGB8, LTK, CCDC71L, GPRIN3, BTBD10, RICTOR, ALS2CL, PCSK2, SLC22A17, KIF3A, ZNF831, PEAK1, KLHL17, TMEM236, HTR1A, CFAP97D2, HDAC4, ZC3H13, EVI5, TNRC6C, GULP1, HNRNPH2, PTPRD, CES1, RBBP6, RWDD1, MS4A7, PIK3C3, ATRNL1, DYNLT3, ETV1, PTCHD4, WDR36, TUB, SLC9A2, ABCF3, TCF3, UPF1, CLDN18, CDCA2, BTAF1, PCDH11X, TMEM196, MTAP, FPR2, KYNU, PRSS16, ZNF618, YARS2, MSANTD2, MEX3D, PTP4A1, FASTK, MADD, TSC22D2, FGF9, MBNL3, GRIN3A, BCL2L11, MPI, GRIK3, DYNC1LI1, ZC3H8, JAKMIP2, IRAG1, SEMA6C, CPT2, MCM5, NEBL, JRK, ARL8B, ERBIN, SHOC2, TRIM72, BAK1, SLC25A19, SLC7A4, ACVR1, CLEC18C, KCNMB3, PCDH11Y, SELPLG, PPM1F, MBD5, GRIK2, IFI44, RNASE10, GSPT1, PRRT4, LYPD1, CFAP54, ATP7A, TAF4, CLN5, ETF1, FBXO36, WBP4, BNIP5, ZCCHC14, CTXN3, MYO10, RIN2, KBTBD3, EGR1, FAM177B, SIM1, TIMELESS, TRIM24, AIFM1, SLC7A14, FOXC2, NARS1, OTOGL, MPPED2, PAPOLA, INKA1, TTBK2, IMPA1, CPNE4, MOV10L1, HDHD2, CAPZA3, RAD9B, ATP2B1, AMIGO2, CETP, ZNF57, TONSL, TRAPPC8, ESM1, EIF2A, CNOT1, NR3C1, HEYL, TRHDE, RAG1, STMND1, C9, CEP41, COX17, GPR85, NEK9, NANOS1, TRANK1, ATOSB, UNC13B, PCDHAC1, ZNF189, MCM3, PRKAA1, AP1M1, PPP1R12B, CLXN, FOXD4L5, NLRX1, BPNT2, DYRK2, CCN6, ZFP41, AHNAK, EXOC7, PPFIA2, ELOVL5, TECTA, FAM131B, SORCS1, PTGES3, PRRC2B, SACK1A, VRK1, CLCN4, SIPA1L2, MYSM1, SERPINB10, GALNT16, USP3, SPOPL, TMEM213, GOLGA8J, CD109, PADI4, MYPN, NLGN4Y, TBC1D32, FNDC3B, BTNL2, SKIC3, DYNLL2, TMEM135, SLC30A10, ULK2, MRPS33, C7orf25, FSIP2, DNAJA2, SCN8A, DGAT2L6, CRTAM, MAP2, LONRF2, LRRC55, CYB5R5, ANKRD6, GPCPD1, CERCAM, EMCN, FNDC1, KRT6C, ABCB8, HDIP1, CYP7A1, CHD6, CD163, MTMR9, SYT1, PGM2L1, ERLIN2, PGK1, RABL3, RBM26, ZDHHC21, POLR3H, MMUT, RD3, NME3, PLEC, OGDH, REPS2, CREB3L2, COL13A1, ECE1, CALN1, LHFPL5, ARPC1B, PURB, THOC5, GTF2IRD2, SLC5A6, SAMD4A, PPCDC, RPAIN, LRRC8B, NRIP3, SCN3A, TAB2, NMNAT1, NEDD4L, CHL1, CD93, WDFY2, RNF212, MFF, ADSL, CHRNA7, TCEANC2, EXOC5, KBTBD11, PDHB, ADCY4, BKGD, G3BP2, VMA21, GSTA1, TMEM132D, ADAM10, CYLD, IGF2BP2, KCNJ6, RNF144A, NPY4R2, TRIM58, EEF2K, NEXMIF, ARMC9, ADAMTS1, LITAF, CORO7-PAM16, SETD1A, CYP7B1, CACNB2, EZH1, BTN3A1, ZMYM4, MPLKIP, TRPC1, ARL15, TMEM134, ATPSCKMT, SYT4, DCUN1D2, DIPK2B, C1GALT1C1L, RBM23, ANKFN1, RALGAPB, TRDMT1, SCAF8, FRAS1, SH3PXD2A, ASXL2, GOLGA8O, OR4F3, TRPC5, GLIS2, SMG1, SRP68, GTF3C4, ABHD11, KDM5B, ANGPT2, ERCC4, LMBR1, DHX40, RNF217, SSBP3, TLL1, ZBED8L, AUTS2, OR51Q1, UROC1, CAPN7, UNC5A, MTA3, GRSF1, GPD2, ELP2, CYB561D1, ABCC6, APTX, UBFD1, C6orf58, MTMR8, NWD2, PIGK, KLHL15, PIK3CA, SSU72, RNF213, ADGRL1, CNOT6, SH3BGRL2, ACVRL1, TBC1D22B, GPN2, LRRCC1, MAP4K3, PLCB4, HECW2, ARHGAP18, PRPF4, CNOT12, TNFRSF17, CUL3, COG3, TRIM16, EPGN, VGLL4, MALRD1, NUDT3, THBS3, CAVIN1, ZNF207, EIF3L, ZSCAN16, CCSAP, IFT54, PYGO1, ASXL3, COG5, RAPH1, RDM1, RUNX3, PROSER1, MBD4, BRAF, OSBPL1A, SMU1, NPHP1, DGKB, RRM1, SMAD3, STK10, GRHL3, RELCH, GSTA2, PRXL2A, ACSM3, GGNBP2, ARFGEF2, AHCYL1, FMNL2, ZNF638, ZNF813, USB1, TNRC6B, LDLRAD1, KCNJ15, STRBP, PRAME, STAG1, NSD1, DSG4, PLEKHA5, TFEB, SLCO3A1, RPS6KA4, FBXL14, DIAPH1, PPME1, GDPD4, LRRC27, ZWILCH, FLVCR1, MMS19, ARHGAP9, FEM1A, CAPZA2, PRORP, ATAD2, CLIP4, ZNF383, ZYG11B, PDCD7, KLHL28, PTPN1, PHF20, SPTB, MAP2K6, NF1, OSBPL6, DOT1L, RBM39, PYGB, NOC3L, MOB3B, TMX4, MAFK, ATP2A2, HMGCS1, CDKN2B, TXNL1, SMIM15, CD36, CARD14, SORT1, PALLD, ALAD, ZNF705D, CREBZF, NUDT4, C21orf58, DHX32, VIRMA, CD200R1, SIK2, ORMDL2, NAT9, PTCH2, SCN9A, ALG1, MPRIP, VEGFA, CPNE7, ESPNL, KALRN, PLAGL1, IL18R1, ITGB3, AMD1, ATXN1L, RAB21, DDX49, RSRC2, FOCAD, ADPRHL1, TIGAR, RSBN1L, SCUBE3, TBC1D14, CDO1, ANKRD28, RHOBTB1, TRIM10, KAZALD1, HEMK2, PDZD4, TMEM168, EPHB3, MYO6, ANKRD44, MEI1, ZNRF2, AZIN2, NUAK1, CMYA5, ITGA11, MEF2C, IDH3A, CENPC, MYH15, MAN2B2, PHF21A, SETBP1, PRPSAP2, LOC102723475, TNIK, NKAIN1, DYNC2H1, ITPR1, TLR2, JAKMIP3, CLEC19A, SSBP2, TECPR2, RCN2, USP38, CHFR, KIFAP3, MOCOS, GOLGA8B, PTPN13, CYSLTR2, PRKD3, TRPM2, GANC, MALL, ZNF41, NBL1, PHACTR4, LNPEP, OSBPL8, MSL2, CIMAP1C, TNFRSF11A, CHIC2, ZNF443, AGPAT1, MIER3, SMCO2, ARSA, CHRM3, SKA2, RHBDL2, CBR4, RSPRY1, KCNQ2, FBN1, SCAF11, PREPL, SP110, RBSN, RPL37, C18orf54, PIGA, LRCH1, LOC102724594, PRDM15, EMSY, TOX2, LEFTY1, RAB5A, ALX3, MEIS2, SF3B1, SLITRK4, AZIN1, SNRPD3, SLC23A2, SLC25A53, GNAI3, REPS1, SLC7A2, PKD1, KRT77, PDLIM5, ATP8A1, WDR59, SOX6, CDKL2, STXBP5, MAP3K13, CTNND1, MYH11, RPRD1A, GCSAM, C5, LOXHD1, CCDC136, GDA, SET, BACH1, KCNK10, THBS4, KIAA0232, USP15, DIPK1A, PHKG2, MEIOC, BMAL1, DNAH14, RIOK1, MDFIC, SRPK2, ARHGAP5, NRG1, MTCL3, FKBP15, TBC1D24, RBM19, ASPH, PDE10A, FEZF1, ZNF562, INO80, RAB31, ZKSCAN2, SOX11, DNAJC3, DPYD, WDR74, LY86, CLTC, EXOC4, OSTN, DPP10, PTPRB, TP53BP1, AMIGO1, RNF112, NSD2, RAD54L2, PAK1, PSIP1, SANBR, PALM2AKAP2, F5, CARNMT1, CBL, VAV3, RPS29, SLC25A46, MCM8, SLC5A8, CFLAR, NARF, ITGAD, SLC2A14, ADCYAP1R1, AMER1, GOLGA8K, ZNF236, CASK, ASAP3, CDK4, SI, CNTNAP5, TERF2IP, FAM91A1, TTC6, CKLF, DAG1, PRC1, BLTP3B, ADGRV1, HTD2, RAB18, ANKFY1, GARRE1, HECTD3, FBXW8, RIOX2, IGF1, MIA2, ADGRA3, HHIP, TBC1D31, SDE2, ZC3H10, NUBPL, CYB561, GRID2, KIAA1958, MS4A10, RPAP3, COG4, PCDHGC4, MTFR1, PDE1A, CARNS1, STAT5B, CLYBL, PUM1, ACOXL, GPM6A, DNMT3A, SLC33A1, SESN3, SEC22C, PCSK4, EFCAB6, ANKIB1, TTF2, AFG2A, PRAMEF33, CCNT2, CNDP2, PRRG1, TRIM68, ZDBF2, CDV3, VPS41, NLRP7, AK1, CAMKK2, CPEB3, XIRP1, ADAMTS19, ZNF430, DEPDC5, KAZN, HEATR5A, PHKG1, LPO, TSC2, MBOAT2, GRIK1, PRDM10, ST3GAL6, LIN52, LARP4B, GPRIN2, ZBTB8B, SLCO6A1, KRT40, RGS7BP, POLG, AKAP10, ORC2, STX7, ARF1, MINAR1, SPCS2, WFIKKN1, NOTCH3, PHRF1, NRBP1, TOX3, INPP4B, PLPP4, TBCCD1, PLEKHA3, H3-7, PAXBP1, TMEM234, KSR2, STK25, IVNS1ABP, JAM2, DDX41, CPPED1, FAT3, ENPEP, EIF5AL1, MYO5A, TPTE, RBFOX1, NHS, PIK3C2G, DDX3Y, AGFG1, TMEM163, SENP1, RPL15, DCP1A, INPP5F, PITPNC1, SARM1, GALNTL6, PYROXD1, GPX8, PSMC1, AVL9, ANK2, TAFA1, SLC18A1, DIAPH3, CXXC5, KLRC3, EIF2S3, SYT11, FRYL, CARD10, MAPK9, PAIP1, TMEM222, CDIN1, LSS, CYB5B, UBXN2A, NLN, ERI2, MYOT, CLK4, PUS7L, CORO7, SLC44A1, PITPNM2, AS3MT, SLC16A12, UBR1, SLCO5A1, CRYGB, HIVEP2, TNS3, TTI1, PRND, DDIT3, NUCKS1, SLC38A10, TENM2, IAPP, ZNF570, ZNF470, AFF1, GABRB2, EML5, DEGS1, SETDB2, PPIP5K2, FBXW2, TDRD12, ZNF791, PSD3, ZNF664, DBT, PPP2R3A, DNAL4, TC2N, COMP, CHD1L, JPH2, EYA1, SLC6A11, CNTLN, CACNA1E, SUGT1, SLC6A20, CTDSPL2, PTK2, SLC26A3, ZXDA, STXBP6, RHBDF2, VAPA, CLEC17A, DLG2, ZBTB20, RELN, PTGES3L, XRN1, PPP1R12A, CCDC50, AKAP5, KLF13, VSIG10L, DPP6, ALDH1L2, SPTLC2, TMEM182, ZNF592, CEP192, SPP1, ALDH8A1, SLC30A7, HSF5, WDR12, PDGFC, CHID1, KDM2A, TADA1, DNAH10, TTC12, PAK2, SRGAP2B, C1RL, U2SURP, CATSPERT, KCNS2, REL, NUTF2, SCAND1, SLC25A24, KLF10, MSI1, COA4, ZNF747, NKD1, FBXO22, PABPC1, PRSS23, AP3S1, RAD51B, SBNO1, ADGRL4, EXOC3L1, JTB, SFTPA2, ZNF264, XK, OGFRL1, USP7, BSND, LARP4, AADACL3, RMI1, SFTPA1, SLC7A6, GOLGA8T, PPP1R21, SLFN14, ZNF493, FLRT2, SUB1, PPP1R10, SCN1B, SLC16A7, RMDN2, ABHD5, PAPOLB, MEX3B, PMEPA1, TAF1A, UTRN, EPN1, SSR1, GPN3, CHMP5, FAM217A, IL6ST, C4orf51, ADAM9, TOR1B, CCNC, PROK2, C3orf85, PSMD1, NTRK3, ZBTB38, BCL2L14, MROH2B, SSH2, FAM222B, TWNK, ZNF799, ST6GAL2, NMT1, GRIA4, FMR1, NCAPH, TNFAIP8, BEX2, MATN3, WDFY3, ODAPH, NTRK2, PSMA8, FILIP1L, ATXN1, FGD5, LOXL2, FGF13, PDIA4, SLC45A2, ATP2B2, WDR81, NUGGC, ZBTB43, HAP1, ZMYM2, TRMO, CDC20, MBNL2, ZPLD1, SYBU, AK6, VPS13C, NUP107, OR2M3, ELAVL4, DNAH5, YPEL5, TRERF1, ACOT11, NUP160, ODF2, TMEM164, FUBP3, HAS2, STK26, KEAP1, PRCP, SNAPC3, PLEKHB2, KRTAP4-7, PKHD1, ECT2, CYBB, PCDHB14, ZNF230, DDX24, CELF6, FAM124A, GRK5, NUDT13, LCK, CACNB4, SHPRH, PDE4DIP, ADGRG6, TRPM6, IL33R, TLR5, LRP2BP, CHRFAM7A, UQCRC1, NIN, QKI, SERINC3, TFPI, MSI2, MOCS1, CECR2, NETO2, TGIF1, DCTN4, PHIP, CFAP276, WDR17, WBP1L, GPR176, PLEKHG4B, FBXO28, DCC, CAMK2N1, KTN1, GDE1, LYPD6, PICALM, CSMD2, HIBCH, ZMAT3, PI4KB, NLGN2, PRDM16, UBR4, RNF8, ADRB2, TCAF1, TMEM265, ANKRD46, WNK3, MYNN, SULF1, UFSP2, LRRC69, HAPLN1, SLC4A5, OARD1, ADAM17, APPBP2, RBBP9, USP32, U2AF1, MXD1, NSD3, PRAMEF17, ZBTB4, ZNF37A, HDGFL3, ACADSB, ZDHHC13, EHF, MRPL43, LRRN3, PPP1R26, CLEC18A, PDCD2, FRK, RNF14, CDON, DOK6, MVB12B, FAM168B, TYW5, EMC10, SH2D4B, OR4K13, CACYBP, SLC4A9, ZC3H14, SNAI1, ZBTB41, CCBE1, PSAPL1, DOCK7, PRDM5, TSC22D3, LONRF1, TLE3, KLRD1, FOXRED2, POU2F1, VANGL1, URM1, DDIT4L, TBX5, KIRREL1, OTUD4, FBXO47, DROSHA, NFU1, PLD4, LRRC47, DCAF1, SUMO3, SLC38A1, ANXA7, IP6K2, FASN, PTDSS1, MARK2, MAP2K2, IGSF5, OBSCN, PTGER4, PANK3, DRC5, PELP1, CDX4, SEC24A, ZNF287, EPN2, DLC1, CCL7, GRAMD1B, HSPA2, TANC2, MATCAP2, USP24, RPS6KA2, WASHC4, MAP2K3, CHCT1, SCFD2, SHISAL1, ATP13A5, CAMTA2, FHL1, LANCL3, VPS53, WSCD1, SAMD9, DDIAS, DDB2, SLC35B3, NUP93, IL31, PKD2L2, TTBK1, IDE, HACL2, CNTNAP4, FBXO33, NMD3, CPLX2, PLRG1, RASAL2, ZNF526, PDP2, EPB41L1, GRM4, CDCA4, NID2, ARHGAP45, OTUD7A, ZZZ3, ATP6V1C1, SEC13, SEC31B, KPNB1, CERS6, SNED1, ANKRD63, IL17REL, ZDHHC7, KIF16B, TEX13A, GEMIN2, NOS1, RNF130, CHRNE, SLF1, ATP13A3, FERMT1, MATN4, ZHX1, TJP1, TMED7, ARL9, ZNF737, HRH4, ZNF329, MAP3K1, TTC3, MYT1L, AMHR2, NFYC, YIPF2, PTPN20, KCNA4, ZDHHC20, TAMM41, KIF6, ZNF396, TPH1, TMBIM6, PALS1, LRRC7, CSMD3, ASTN1, MEX3C, GOLGA8Q, USP1, MFN1, CHMP7, KLHL4, RAB11A, ATP6V1C2, SRL, PLCH1, IMPDH1, TBCD, MFAP3L, UGP2, P2RY12, ZFAND5, ANKMY2, N4BP2, ST6GALNAC3, ZNF583, GALNT5, FOXJ3, PWWP3B, FSTL1, RAB8B, KLK10, SLC1A2
Column: Table1.xlsx-Target_mRNA_prediction-Unnamed_27

Genes (1197): NOCT, GHR, SFMBT1, ARHGAP12, CELSR1, REEP1, NAALADL2, WNK1, CREBZF, TGM3, TMEM151B, MAPK8, PITX1, PIK3C2A, LPP, UCP3, ZFYVE9, HNRNPD, AEBP2, NACC1, VCF1, ACTN1, STRN3, ATP11A, WDR20, EPN2, TBC1D8, MCTP1, PPP6R3, NRBF2, PEX5L, TIA1, CBX6, HEG1, SIN3B, PTCHD4, C22orf31, SEPTIN7, TIPARP, SLIT1, HOXD4, PURG, CECR2, RNF216, ARAP2, GRB10, ATXN1, HHIP, CS, SYNCRIP, DLG5, TAF4, ZPLD1, TRERF1, RIC3, HOMER1, ZBTB20, EMC7, ARHGAP1, SCN2A, CBLN2, ARRDC3, KBTBD8, RAPH1, ARID1A, LRRC8B, FLNC, UBE2D3, TPRG1, CAPRIN2, FZD6, ANKRD13C, AFTPH, NFATC2, FBXO10, CDH20, USP33, FIBIN, RAB1A, MAN1C1, CCSER2, PTPRG, MMGT1, IKZF1, SLC26A4, AK3, SIRT5, SPART, ITGA6, MLLT10, CCDC88A, PLA2G10, CFL2, STX12, DLC1, CPPED1, PLXNC1, TCIM, GOLGA8G, SCN8A, ZNF469, ADNP, TNRC6A, FUT9, SHTN1, MYCL, COX8C, RTN1, KIAA1217, CSMD1, GFPT1, USP37, ID4, ZNRF2, PCDHA5, JARID2, SOCS1, NEUROG1, DLX3, SOX5, KLF2, INHBA, CNOT7, FRMD6, SLC35E2B, KLF10, KIT, PCDHA11, NUP37, GOLGA8F, LRP12, ZNF800, GNPTG, CNTNAP5, RAPGEFL1, KNSTRN, PFKFB3, CBFA2T2, BRWD3, EEIG1, PATL1, PGM2L1, PMEPA1, PHF13, PHTF2, CLIP4, BCL2L11, NF1, SACK1G, BTG1, L3MBTL3, KPNA6, DKK3, ZBTB46, SKIL, RACGAP1, ELOVL5, SLC67A2, SLC6A11, SACK1F, ZDHHC18, SCN1B, RAB33B, LMLN, IL1RAP, TGM2, RBMS1, EHBP1, ARHGAP11A, VPS4B, SOCS6, BCL3, PTPN14, VGLL3, SIPA1L1, UBN2, IL1RAPL1, COX15, MEF2A, PPARA, DMXL2, ZBTB14, WNT7B, PLXNA4, TNRC6B, HSPBAP1, ATXN1L, TMEM59, NBEA, EXOC5, THBS1, CD84, NUFIP2, SEC63, EPHB3, RNF11, WBP4, TNFRSF12A, SLC2A4RG, TGOLN2, PROX1, KIF13B, FNDC3A, STK26, FBXO40, SNX27, SEC22A, EFR3A, PCGF5, GIGYF1, ADSS2, SEC61A2, SLC25A6, RIMS2, PCDHAC1, ROBO2, MBD2, TRPM6, SLC9A2, CDS1, CD164, C2orf42, MAP3K1, MEX3A, PCDHAC2, SLC48A1, TNFAIP3, BICC1, GSKIP, WDFY3, LLGL2, TBX18, SCML2, SIX1, TRIM23, SORL1, BLTP3B, NPY2R, GLCCI1, ARFGEF2, HECW2, ATG16L1, UBN1, FBXW11, HPRT1, PSAP, WAC, SLC2A1, ITGB3, SLC6A6, PLPPR1, SEC24D, HMGCS1, USP6, ZBTB4, VPS53, SLC16A7, PFN1, BAG5, UBL3, LRCH1, ZFP91, RASA1, WNK3, TBC1D25, PLAA, PHF14, CSF2RB, ATP10A, INO80D, SEC61A1, ELL2, SYT11, COQ6, AFF1, XYLT1, MB21D2, ANKIB1, KCNC4, EIF4A2, DHRS3, UBE2D2, TOR1B, SPATA12, RFX1, ITCH, SGMS2, FAM234A, MYT1L, RTN4RL1, DBN1, KLHL17, UHMK1, TTC9, MIGA2, NUP54, SLC24A4, LEMD3, PCDHA2, ZBTB11, MOSMO, SMG1, PPP6R2, PHLDA1, CREBL2, VAPA, VANGL1, PCLAF, NKAPD1, CELF1, DDX6, MAPK1, SGCD, FMR1, RALGPS1, ID2, SYNM, HIPK3, EREG, LRP2, SPRY3, HIPK2, CCER1, BTBD7, INSIG1, FRK, TNPO2, GTF2H1, TSC1, HNRNPUL2, PRRT3, MINK1, FOSL2, VSIG10, ABI2, SH3RF3, ARID4B, SECISBP2L, RAB4A, STIMATE, ROR1, TXK, PIK3CB, MOB1B, HEY2, FAM177B, ADAM12, KPNA4, C2CD5, ADD3, PPP1R15B, NCKAP5, LRCH2, RNF130, RGP1, DNAAF9, TPCN1, STEAP2, NPTN, LHX9, PKNOX1, INO80, INHBB, PCDHA4, RAB8B, MEF2C, MRTFB, MECP2, USP12, PRKAA1, TXLNA, ANKRD12, RAP1B, CDC42BPA, SCARF1, HIPK1, BARHL2, MAP3K12, ZFAND6, IVNS1ABP, EVI5L, ZNF644, PITPNM2, THSD7A, PCDHA13, ZNF827, ARHGEF26, CSE1L, WNT1, MFSD6, SOX12, PHAX, UBE2A, SAR1B, SAMD8, RNF145, B4GALT2, CEP350, PLCB1, LRRK1, MYPN, RNF38, VSTM2B, EPHX4, MYLIP, KCNJ6, GABRB2, AIDA, HOXA9, B3GALT5, ABCA1, MID1, CASTOR1, TMEM132B, HRK, PPIG, PIK3R3, CTDSPL2, ZDHHC23, FAM76B, MPPED2, NRK, CGN, MSI2, KIF1B, C11orf96, APOLD1, KDM2A, PCDHA6, LIMD2, KICS2, ZER1, FOXP2, BSN, MBNL1, DNAL1, ARK2C, NR3C2, PRUNE2, MIGA1, NDNF, BICD1, IGSF3, SV2A, TRIM33, DNAI1, CC2D1A, ARRDC4, LONRF1, MON2, VTI1A, RBBP8, SNX18, MDM4, PPP1R13L, GPRIN3, TMEM47, SMAD5, CPEB3, DCP2, ST3GAL5, RGL1, CHST1, OTUD1, RAB23, ATF2, KCNC2, TRPC3, NACC2, ATP1A2, NPFFR2, MBD6, GTF2A1, MBNL3, PCDHA12, PCBD2, BTF3L4, EGFLAM, USP13, MLEC, HIF1A, TRPM3, WBP1L, FNDC3B, SLC35F1, CCDC144A, SHC3, S1PR1, SMARCA2, MRPL17, BNIP2, DENND6A, SNX17, MPRIP, PRR14L, SPRED2, HNRNPF, CAPRIN1, CSNK1G1, SRSF6, GNB1L, SLC27A1, FICD, NLK, RAB34, MAML1, RAD51D, MAP3K2, DCUN1D1, EMX2, ILDR1, CACUL1, LBH, GOLGA6B, RAPGEF2, LGALSL, TNRC6C, GLIS2, PTK2B, BACE1, KDM2B, PCDH7, MICAL3, UHRF2, NRARP, SLC35H1, CNTFR, ETNK1, ABHD5, PLCL1, NDFIP2, CBLB, NFIA, ITSN1, SLC31A2, CCNL1, RAPGEF4, SPHK2, ARC, RALGPS2, RAB5B, ATP6V1B2, EVI5, RGMB, NUDCD3, FBXO32, CNKSR2, ELOA, LONRF3, PON2, NEK9, IGSF10, ACBD5, MED13L, PPP2R5E, HIP1, STK39, RAP2C, TFCP2L1, BOD1L2, MYBL1, CCND1, DICER1, RASGEF1A, CLOCK, FRMPD2, S100PBP, GRK6, G2E3, HLF, DDHD1, ACP1, PRKACB, MARK2, ASXL2, PHLPP2, YTHDF2, LNPEP, TGM5, SLC2A13, ARFIP1, CNR1, GOLGA6A, EPB41L5, GRM4, PCDHA10, TBK1, CARMIL1, PHIP, KCNV1, PRR5L, ARFGEF1, TNFRSF1B, CISD3, NALF1, PRKAR2A, HBP1, EPS15, PAK6, ZNF217, ZMAT3, MTARC1, CNGA3, SV2C, PCDHA1, AAK1, ZNF70, RICTOR, TMEM196, ITGA11, BEND3, SMARCD2, ABCD3, TOM1L2, SMOC2, USP8, NHSL2, ZBTB18, PARP8, ZC3H10, DDX3Y, SLC49A4, CADM4, ARIH2, TXLNG, GGA1, SRPK2, RAB18, DHX33, NANP, VPS37A, CEP55, LDAF1, RNF111, STK35, PPP2R5A, AZIN1, BRD10, MED26, MLLT6, RABGAP1, RPS24, TLCD5, DYNLL2, SLC22A3, NUDT13, SLC25A12, EFNA5, RPAP3, DNMT3A, KPNA3, ANKRD29, QKI, CHST7, SGCB, REST, TENT5A, NPEPL1, CAND1, TMEM106B, PTGES3, PLCL2, LSM12, NCALD, SYT1, RBFOX2, RFX4, ZDHHC2, ARMC8, DSCAM, ONECUT1, VMP1, TMEM250, GJA1, GPR137B, PPM1A, CYB561D1, GOLGA6D, EDARADD, RPS6KA5, BMPR2, SPTSSB, NGDN, PFN2, TSHZ3, ITPKB, HECTD3, EBF1, ZNF516, CALM1, ATG14, GATAD2B, MTMR6, PCDHA9, SPOCK1, CASTOR2, SRPX2, ATG4D, MTMR10, ATP2C1, KCNA4, ZMYND11, KATNAL1, SEC11A, SCN3A, STK38, HDAC4, RUNX3, KLHL28, PIK3CA, SAMTOR, R3HDM2, RXRA, ARPP19, ADIPOR2, BRWD1, NEUROD4, SYN1, TMBIM6, SOWAHB, SYT2, EEA1, AKAP1, ULK2, SH3KBP1, ITGB8, PPP6R1, FHL5, LRRC40, ZIC5, MSMO1, NFIC, VGLL4, ABHD17C, SH3PXD2A, ACSBG1, SNPH, CCDC126, E2F8, ZNF521, DUT, SEL1L3, CHIC1, PEA15, SRGAP3, RAP1A, DDA1, NOL4, RAB21, CR2, RNF2, ZBTB7B, SOX6, IRX4, ADCY9, DUSP7, SULF1, GMFB, ABCB7, ZNF367, EGR3, FZD3, DIRAS2, NKRF, SAMD4A, PLXDC2, DDX3X, EGF, SEMA6D, ARHGAP32, HNRNPU, NR1H3, SPRYD3, RNF167, VCPIP1, HDAC7, NMT2, KLF13, HOXD1, CLCN2, GOLGA8B, ACER2, ATXN7, BMP2K, KCNK2, SLC25A34, DOCK10, ARL8A, ARHGEF12, AGPAT5, RLIM, NPAS2, SLC35D1, CDC73, KLHL20, ADAMTS18, DTNA, LRIG3, PDE4A, C5orf24, TUB, EXOC6B, ATRX, ZBTB47, CNOT6, CLIP1, CCND2, PHAF1, CHRNB2, PPFIA2, SPIRE1, EXT1, LIF, JADE1, STX18, WDR44, KCNH1, HGF, ELMOD2, ZFPM2, JAZF1, NRDC, SUN1, CALD1, VSIG10L, ZEB2, UNC13A, SPATA2, ATP2B2, RORA, HAPLN4, TFDP2, DYNC1LI2, CRMP1, GRIN2A, NUS1, ZHX3, FAM43A, SCUBE3, HSPA2, FOXD4L1, EMSY, IL6ST, PNRC1, NPAS3, MAGI2, SUZ12, SGK1, CCDC6, EPC1, LPGAT1, COQ10B, B3GALNT2, POSTN, DNAJC16, WNT10A, TPRG1L, FGF10, SDC1, ALG2, PPTC7, HDLBP, ZNF804A, POU4F1, YAF2, VPS37B, ADAMTSL3, ANO1, NEURL1B, LZIC, MGAT5, DCUN1D3, HS3ST5, TRABD2B, ELK3, ITGA2, FOXD4, GNAQ, KCNH5, FGF6, NAV3, SLC6A8, MID1IP1, DCAF7, UNC93B1, MACIR, OTUD7B, ANXA7, PSD, PHACTR4, PARVB, WDR1, ST8SIA4, KCNQ5, RASSF2, IGF1, RRAGC, MYCN, ZFYVE26, SLC9A6, MACF1, ANO3, GIT2, SAR1A, MIER1, IGFBP3, SHROOM3, MTUS1, GRSF1, CHD2, MTMR12, SIVA1, SEMA4C, EYA1, LIMCH1, RRAGD, CPD, LRIG1, PHLDA3, RAF1, NRBP1, RNF19A, LDLR, ERBB3, AGO1, ABR, TMEM25, TNIP1, RAP2B, PCDHA3, GARRE1, DENND1A, PCDH1, FHIP1A, MED13, AGO3, PI15, TSPOAP1, LIN28B, KLF7, SLMAP, EIF4E3, NUAK1, NEUROD1, NBEAL2, AR, CCM2, PPP4R4, GET3, DNAJB1, FASTK, G3BP2, WDR45B, SATB1, FAT3, CSRNP3, SPATS2L, ADAMTS17, LVRN, B4GALT5, TLN2, FAM168A, GLRA3, PI4KA, GOLGA8A, HSPA4L, RIMKLA, MXD1, TMEM245, ESR1, CCNT2, PTPN21, SLC25A44, WRNIP1, CAST, PGK1, JCAD, TARS1, ZRANB2, PRICKLE2, LCLAT1, MECOM, THRA, KAZN, IGF2R, NCKAP1, SPEN, OSBPL6, UBXN2B, CDH11, DGKE, SH3D19, ARFGEF3, MIPOL1, ENC1, LSAMP, ZBTB39, CASZ1, PCDHA8, CAB39L, KCNJ2, RHOB, NAPB, RSPH10B, FOXP1, ALPK2, FAM114A1, SOS2, SLC24A3, SPTSSA, ZNF654, PDE7B, MTF2, CBX7, KIAA2013, VPS35, RDH12, PHF20, APPL1, TGFBR2, KCNK10, SLC17A6, SYT6, REEP3, TET3, RGS21, NEK10, BMP3, SMURF1, MAP4K3, LUZP1, CSNK2A1, SLC9A1, PDE3B, PACS1, ZNF711, NBEAL1, COL1A2, DHX40, TBR1, TNKS, BCL7A, SACK1D, TP53INP1, BTAF1, KLF6, RNF44, FOXF2, CYLD, KIF3A, SLC30A7, TENT2, VAV2, S1PR2, IMPDH1, FEM1C, KALRN, RAB2B, PARM1, FURIN, EPG5, TESK2, SOX21, HNRNPUL1, WDFY2, ASIC4, KNTC1, GOLGA6C, ZNF772, KIAA1671, MCC, EOGT, PDIK1L, FRAS1, CLCN6, TBCEL, PLAG1, CCNA2, FNBP1L, PRC1, AMMECR1L, RAB13, RAI2, MBNL2, KLHL42, KRAS, CADM2, ACSL4, HNRNPA1, RBMS3, IL1R1, MED12L, TGIF1, HAVCR1, EBF2, YY1, BPTF, DSEL, KHDC4, DOCK5, GRAMD1B, ZBTB10, CARD10, FBXO48, CPEB1, COL19A1, BAMBI, TMEM64, PDE5A, TMEM236, HYCC2, F3, HOXA5, CCDC149, OCRL, EIF4E, CDK19, TTYH3, KIF13A, SNTG1, CRCP, KLHL11, GABARAPL1, SYNPO2, CACNA1C, POU3F2, TOGARAM1, PTPA, EFNB2, NHS, SOCS3, UBAP2L, WNT3, NCF1, DAG1, SYBU, SIK3, STAM2, STAMBPL1, MIB1, ITPRIPL2, SNIP1, MEF2D, FUT4, NKX6-1, SMCR8, PHF12, LIN9, RAB14, RELCH, KLHL3, FBXO8, DCAF8, WWP1, MICAL2, CDK13, DCBLD2, CLTC, GPBP1, TENT5B, TBC1D12, LRRTM2, CPEB4, FAS, WDR26, PCDH12, GDA, ETV1, THRB, VAT1L, NFIB, GALNT1, ZNF445, DNAJB14, ZNF710, SLC12A7, CHD5, RPS6KA2, HIC1, C21orf91, IREB2, HCFC2, EPGN, PCDHA7, VKORC1L1, SERINC3, SLC37A1, BLCAP, CSPP1, FAAP24, CREBRF, POU2F1, ZNF609, MEMO1, VAMP3, MASTL, CAMSAP1
Column: Table1.xlsx-Target_mRNA_prediction-Unnamed_28

Paper: PMC11903756 (part 3 of 5)
